Paper: PMC7173933 (part 3 of 4)
Gene lists read by software from the paper's tables and supplementary files (Rummagene). Names were converted to human gene symbols, whatever the organism studied; row order is not kept.

Column: ppat.1008408.s005.xlsx-NK_cells-hgnc_names
Genes (1273): AAMP, ABHD2, ABT1, ACAP1, ACP1, ACTB, ACTN4, ACTR2, ACTR3, ADAM17, ADAM19, ADAM28, ADAR, ADGRG3, ADRM1, AHI1, AIDA, AK2, AK4, AKAP13, AKAP9, AKNA, ALDOA, ALOX5AP, ANAPC10, ANAPC11, ANAPC16, ANKRD12, ANP32E, ANXA2, ANXA2R, AOAH, AP2B1, AP3S1, APH1A, APMAP, APOBEC3C, APOBEC3G, APOL1, APOL2, APOL6, ARAP2, ARF1, ARF4, ARF6, ARFGAP2, ARFGAP3, ARGLU1, ARHGAP30, ARHGDIA, ARHGDIB, ARHGEF3, ARID4B, ARID5A, ARL4C, ARL6IP1, ARL6IP4, ARL6IP5, ARLN, ARPC1B, ARPC3, ARPC4, ARPC5, ARPC5L, ARPP19, ARRB2, ATF4, ATG12, ATM, ATOX1, ATP5F1A, ATP5F1B, ATP5MC1, ATP5MC2, ATP5MC3, ATP5MG, ATP5MJ, ATP5MK, ATP5PF, ATP6V0B, ATP6V0E1, ATP6V1E1, ATP6V1F, ATP6V1G1, ATP8B4, AUP1, AURKAIP1, AZI2, B2M, B4GALT5, BAK1, BANF1, BATF, BATF3, BAZ1A, BBIP1, BBX, BCAS2, BCL2L1, BCL2L14, BCLAF1, BET1, BHLHE40, BIN2, BLOC1S1, BLOC1S2, BNIP3, BNIP3L, BOLA3, BPGM, BRD2, BSG, BST2, BTF3, BTG1, BUB3, BUD31, BZW1, C11orf58, C19orf25, C19orf53, C1D, C1GALT1, C6orf62, CALCOCO2, CALM1, CALM3, CALR, CANX, CAP1, CAPZA1, CAPZA2, CAPZB, CARD16, CARHSP1, CASP1, CASP4, CASP7, CAST, CCDC12, CCDC167, CCDC69, CCL3, CCL3L1, CCL4, CCNC, CCND2, CCND3, CCNI, CCR1, CCR7, CCT4, CCZ1, CCZ1B, CD164, CD226, CD247, CD274, CD300A, CD37, CD38, CD44, CD47, CD48, CD52, CD53, CD58, CD68, CD69, CD7, CD74, CD96, CD99, CDC26, CDC37, CDC42SE1, CDC42SE2, CDC73, CDK2AP2, CDK6, CDKN1A, CEBPG, CFAP20, CFL1, CFLAR, CHCHD2, CHCHD7, CHD2, CHMP4A, CHMP5, CHRNB1, CHST12, CIB1, CIRBP, CISD2, CISD3, CKLF, CKS2, CLDND1, CLEC2D, CLIC1, CMC1, CMPK2, CMTM6, CNBP, CNDP2, CNP, COA4, COMMD1, COMMD3, COMMD6, COPB1, COPB2, COPE, COPG1, COPS6, COPS9, COPZ1, COQ10B, COX14, COX17, COX4I1, COX5B, COX6A1, COX6B1, COX6C, COX7A2, COX7B, COXFA4, COXFA4L3, CRBN, CREB3, CREM, CRIPT, CSDE1, CSNK1A1, CSNK2B, CST7, CSTB, CTSC, CTSD, CTSS, CUTA, CWC15, CWF19L2, CXCL10, CXCL8, CXCR4, CYB5B, CYB5R4, CYBC1, CYCS, CYLD, CYRIB, CYSTM1, CYTH2, CYTIP, DAD1, DARS1, DAZAP2, DBI, DBNL, DCTPP1, DCXR, DDA1, DDT, DDX21, DDX46, DDX5, DDX60, DDX60L, DECR1, DENND10, DENND2D, DERL1, DERL2, DESI1, DGUOK, DHRS7, DHX36, DHX58, DNAJA1, DNAJB11, DNAJB14, DNAJB6, DNAJB9, DNAJC15, DNAJC3, DNAJC8, DNMT1, DNPEP, DNTTIP2, DOCK10, DOK2, DPM1, DRAP1, DTHD1, DTX3L, DUSP10, DUSP4, DYNLL1, DYNLRB1, DYNLT1, ECE1, EDF1, EEF1A1, EEF1B2, EEF1D, EEF2, EFHD2, EGR2, EHD4, EIF1AY, EIF2AK2, EIF2S2, EIF3A, EIF3D, EIF3E, EIF3F, EIF3G, EIF3H, EIF3J, EIF3K, EIF3L, EIF3M, EIF4A2, EIF4B, EIF4G2, EIF4H, EIF5, EIF5A, EIF5B, EIF6, ELF1, ELOA, ELOB, ELOC, EMC6, EML4, ENDOD1, ENO1, ENSA, ENTPD1, ENY2, EOMES, EPC1, EPSTI1, ERAP2, ERLEC1, ETF1, ETNK1, ETV7, EVI2B, EWSR1, EXOC7, EXOSC8, EXOSC9, EZR, FAM107B, FAM133B, FAM162A, FAM3C, FAS, FASLG, FAU, FBXO6, FCER1G, FDPS, FEN1, FES, FEZ1, FGFBP2, FIS1, FKBP11, FKBP1A, FKBP2, FKBP3, FKBP8, FLOT1, FNDC3B, FRMD4B, FTH1, FTL, FUBP1, FURIN, FUS, FXYD5, GABARAPL2, GADD45B, GAPDH, GBP1, GBP2, GBP3, GBP4, GBP5, GBP7, GCC2, GCH1, GET3, GIMAP4, GIMAP5, GLIPR2, GLRX, GMFG, GNA15, GNG2, GNG5, GNLY, GOLGA4, GOLGB1, GORASP2, GPBP1, GPR65, GPR84, GPSM3, GPX1, GPX4, GRPEL1, GSDMD, GSTK1, GSTP1, GTF3C6, GUK1, GYPC, GZMA, GZMB, GZMH, GZMM, H2AC18, H2AZ1, H3-3A, H3-3B, HAPLN3, HAVCR2, HAX1, HCST, HDDC2, HELZ2, HERC5, HERC6, HERPUD1, HIF1A, HIGD1A, HIGD2A, HILPDA, HINT1, HLA-A, HLA-B, HLA-C, HLA-E, HLA-F, HM13, HMGB1, HMGB2, HMGXB4, HNRNPA2B1, HNRNPA3, HNRNPC, HNRNPDL, HNRNPF, HNRNPK, HNRNPM, HNRNPU, HOPX, HSBP1, HSH2D, HSP90AA1, HSP90B1, HSPA5, HYOU1, ID2, IDI1, IER3, IER3IP1, IFI16, IFI27L2, IFI35, IFI44, IFI44L, IFI6, IFIH1, IFIT1, IFIT2, IFIT3, IFIT5, IFITM1, IFITM2, IFITM3, IFNG, IFT25, IGF2R, IK, IL12RB2, IL15RA, IL18RAP, IL1RN, IL26, IL2RA, IL2RB, IL2RG, IL4R, IQGAP1, IRF1, IRF2, IRF7, IRF8, IRF9, ISCA2, ISG15, ISG20, ITGAE, ITGB1, ITGB1BP1, ITGB2, ITK, IVNS1ABP, JPT1, JTB, KGD4, KLF6, KLHL24, KLRB1, KLRC1, KLRD1, KLRF1, KLRG1, KMT2E, KPNB1, KRTCAP2, L3HYPDH, LAG3, LAMP3, LAMTOR1, LAMTOR2, LAMTOR4, LAMTOR5, LAP3, LAPTM5, LCK, LCP1, LDHA, LDHB, LDLR, LEPROTL1, LGALS3, LGALS9, LIMD2, LIMK2, LITAF, LMAN1, LMAN2, LMO4, LNPEP, LPIN2, LRPAP1, LRR1, LRRC59, LSM1, LSM2, LSM3, LSM6, LSP1, LTA, LTAP1, LUC7L3, LY6E, LYAR, LYPLA2, MAGOH, MAGOHB, MAGT1, MANF, MAP3K8, MAPK1, MASTL, MATK, MAX, MBD4, MBNL1, MCL1, MCTP2, MCTS1, MDH2, MED10, MED28, MED30, MED8, MEI1, MESD, METRNL, MGAT1, MICOS13, MIEN1, MIER1, MIF, MIS18BP1, MLLT11, MMADHC, MOB1A, MORF4L1, MOV10, MRFAP1, MRPL13, MRPL14, MRPL27, MRPL28, MRPL33, MRPL47, MRPL49, MRPL50, MRPL51, MRPL52, MRPS11, MRPS15, MRPS18A, MRPS18C, MRPS21, MRPS6, MRPS7, MSMO1, MSN, MT-ATP6, MT-CO1, MT-CO2, MT-CO3, MT-CYB, MT-ND1, MT-ND2, MT-ND3, MT-ND4, MT-ND4L, MT-ND5, MT1X, MT2A, MTDH, MTHFD2, MTLN, MTPN, MX1, MX2, MXD1, MYDGF, MYL12A, MYL12B, MYL6, MYO1F, N4BP1, N4BP2L2, NAA38, NABP1, NACA, NAMPT, NANS, NAP1L1, NAPA, NASP, NBN, NCALD, NCOA3, NCOA7, NDFIP2, NDUFA1, NDUFA12, NDUFA13, NDUFA6, NDUFA9, NDUFAB1, NDUFAF3, NDUFB1, NDUFB10, NDUFB11, NDUFB2, NDUFB4, NDUFB8, NDUFC1, NDUFC2, NDUFS5, NDUFS6, NDUFS7, NDUFS8, NDUFV2, NEXN, NFKB1, NFKBIA, NFKBIZ, NGLY1, NHLRC3, NKG7, NMI, NOL7, NONO, NOP10, NPM1, NR1H2, NRBP1, NT5C3A, NUB1, NUCB1, NUCB2, NUCKS1, OAS1, OAS2, OAS3, OASL, OPTN, ORMDL1, ORMDL2, OSTC, OSTF1, P2RX5, P4HA1, P4HB, PABPC1, PAIP2, PAPOLA, PARK7, PARP1, PARP10, PARP11, PARP12, PARP14, PARP8, PARP9, PAXX, PCBP1, PCGF5, PCNP, PDAP1, PDCD4, PDCD5, PDCD6, PDE4B, PDE4D, PDHA1, PDIA3, PDIA4, PDIA6, PEF1, PET100, PFDN2, PFDN4, PFDN5, PFDN6, PFN1, PGAM1, PGAP1, PGK1, PGM1, PHF11, PHPT1, PIK3AP1, PIK3IP1, PIK3R1, PIM1, PIM2, PIP4K2A, PKM, PLAAT4, PLAC8, PLEK, PLGRKT, PLP2, PLSCR1, PMAIP1, PMF1, PML, PNISR, PNN, PNPT1, POLR1D, POLR2C, POLR2E, POLR2F, POLR2H, POLR2J, POLR2K, POLR2L, POMP, PPIB, PPIH, PPM1K, PPP1CA, PPP1R11, PPP1R12A, PPP1R15A, PPP1R2, PPP2R2A, PPP2R5C, PPP4C, PRDM1, PRDX3, PRDX5, PRF1, PRKACB, PRKCH, PRKD2, PRMT1, PRMT2, PRPF38B, PRR13, PRR5, PRRC2C, PSAP, PSD4, PSMA1, PSMA2, PSMA3, PSMA4, PSMA5, PSMA6, PSMA7, PSMB1, PSMB10, PSMB2, PSMB3, PSMB4, PSMB6, PSMB7, PSMB8, PSMB9, PSMC1, PSMC2, PSMC3, PSMC4, PSMC5, PSMD1, PSMD11, PSMD7, PSMD8, PSME1, PSME2, PTGDR, PTGER2, PTGER4, PTGES3, PTMS, PTPN1, PTPN2, PTPN6, PTPN7, PTPRC, PTS, PTTG1, PYHIN1, RAB11A, RAB1A, RAB27A, RAB29, RAB5C, RAB8A, RAB8B, RAB9A, RABAC1, RABGAP1L, RAC2, RACK1, RAD21, RAD23A, RAD9A, RALA, RAMAC, RAP1A, RAP1B, RBBP4, RBCK1, RBIS, RBM23, RBM25, RBM27, RBM3, RBM39, RBM7, RBM8A, RBPJ, RBX1, RER1, RFC1, RGS1, RHOA, RHOC, RHOF, RHOH, RIGI, RNASEH2C, RNF114, RNF181, RNF19A, RNF19B, RNF213, RNF5, ROCK1, ROMO1, RORA, RPA2, RPL10, RPL10A, RPL11, RPL13A, RPL14, RPL15, RPL17, RPL18, RPL18A, RPL19, RPL21, RPL22, RPL22L1, RPL23, RPL23A, RPL24, RPL26, RPL27, RPL27A, RPL29, RPL3, RPL30, RPL31, RPL32, RPL34, RPL35, RPL35A, RPL36A, RPL36AL, RPL37, RPL38, RPL39, RPL4, RPL41, RPL5, RPL6, RPL7, RPL7A, RPL8, RPL9, RPLP2, RPN2, RPS10, RPS11, RPS13, RPS14, RPS15, RPS15A, RPS16, RPS18, RPS19, RPS2, RPS20, RPS21, RPS23, RPS25, RPS27, RPS27A, RPS27L, RPS28, RPS3, RPS3A, RPS4X, RPS4Y1, RPS5, RPS6, RPS6KA1, RPS7, RPS8, RPS9, RPSA, RPSA2, RSAD2, RSL24D1, RSRC2, RSRP1, RTF1, RTP4, RUNX3, RWDD1, S100A11, S100A4, S100A6, SAMD9, SAMD9L, SAMHD1, SAMSN1, SAP18, SAP30BP, SAR1A, SAR1B, SARAF, SAT1, SATB1, SCAF11, SCP2, SDF2L1, SDHB, SDHC, SEC11C, SEC13, SEC24D, SEC61A1, SEC61B, SEC61G, SEC62, SELENOH, SELENOK, SELENOS, SELENOT, SELL, SEMA4D, SERPINB1, SERPINB9, SERTAD1, SETX, SF1, SF3B2, SF3B6, SFPQ, SFT2D1, SH2D1A, SH2D2A, SH3BGRL3, SH3BP5, SH3GLB1, SHFL, SKAP1, SKP1, SLA2, SLAMF7, SLC16A3, SLC25A3, SLC25A6, SLC2A3, SLC35B1, SLC38A1, SLC38A5, SLC39A7, SLC3A2, SLC71A1, SLFN12, SLFN13, SLFN5, SLIRP, SMARCA5, SMCHD1, SMDT1, SNAPIN, SNF8, SNRNP27, SNRNP35, SNRPA, SNRPB, SNRPB2, SNRPD1, SNRPD2, SNRPF, SNRPG, SNU13, SNX10, SNX6, SOD2, SON, SORL1, SP100, SP110, SP140, SPATS2L, SPCS1, SPCS2, SPCS3, SQLE, SQOR, SRA1, SRGAP2, SRGN, SRI, SRP19, SRP54, SRP72, SRPRA, SRRM1, SRSF11, SRSF3, SRSF5, SS18L2, SSBP1, SSNA1, SSR1, SSR2, SSR3, SSR4, ST13, STAG3, STAP1, STAT1, STAT2, STAT3, STAT4, STAU1, STIP1, STK17B, STK4, STOM, STX11, SUB1, SUMO1, SUMO2, SUPT5H, SURF4, SYF2, SYTL3, SZRD1, TAF13, TAF7, TAGAP, TAGLN2, TANK, TAOK3, TAP1, TAP2, TAPBP, TARS1, TAX1BP1, TBCA, TBCB, TBPL1, TBX21, TCEA1, TCF25, TDG, TES, TFG, THOC7, TIMD4, TIMM8B, TIMMDC1, TINF2, TLE4, TLE5, TLN1, TMA7, TMBIM4, TMBIM6, TMCO1, TMED10, TMED2, TMED5, TMED9, TMEM126A, TMEM126B, TMEM141, TMEM167A, TMEM170A, TMEM208, TMEM230, TMEM243, TMEM258, TMEM50A, TMEM59, TMSB10, TMX1, TMX2, TNFAIP3, TNFAIP8, TNFRSF18, TNFRSF1B, TNFRSF4, TNFRSF9, TNFSF10, TNFSF13B, TNFSF4, TNIP1, TOMM7, TOP1, TOR1AIP1, TPD52, TPI1, TPM3, TPM4, TRA2B, TRAF1, TRAF3IP3, TRAFD1, TRAM1, TRANK1, TRAPPC1, TRAPPC4, TREX1, TRIAP1, TRIM22, TRIM25, TRIM38, TRIM5, TRMT112, TSC22D4, TSLIG1, TTC19, TUBA1B, TUBB, TUBB4B, TXN, TXNDC15, TXNDC17, TXNIP, TYMP, TYROBP, U2AF1, U2SURP, UBA52, UBALD2, UBB, UBC, UBE2A, UBE2D3, UBE2F, UBE2I, UBE2L3, UBE2L6, UBE2V2, UBE2Z, UBXN1, UBXN4, UFC1, UFM1, UPF2, UPP1, UQCR10, UQCR11, UQCRB, UQCRH, UQCRQ, USP1, USP15, USP16, USP18, USP8, UXT, VAMP2, VAMP5, VAMP8, VASP, VBP1, VCP, VDAC1, VKORC1, VMP1, VPS29, VPS37B, VTI1B, WARS1, WAS, WASF2, WBP11, WDR1, WDR83OS, WIPF1, WSB1, XAF1, XBP1, XRCC5, XRN1, YWHAB, YWHAE, YWHAQ, ZBP1, ZBTB32, ZC3H12A, ZC3H15, ZCRB1, ZEB2, ZFP36, ZFP36L1, ZMAT2, ZNF267, ZNF292, ZNFX1, ZRANB2

Column: ppat.1008408.s005.xlsx-pDCs-Ensembl_ID
Genes (55): BST2, BZW1, CD38, CLEC2D, CSTB, CXCL10, CXCL11, CXCL9, DYNLT1, EEF2, EIF2AK2, EPSTI1, HAPLN3, HLA-A, HLA-B, HLA-C, HLA-DPB1, IFI27, IFI35, IFI44, IFI44L, IFI6, IFIH1, IFIT2, IFIT3, IFITM1, IRF7, ISG15, ISG20, LAP3, LGMN, LY6E, LYZ, MIF, MX1, NT5C3A, OAS1, OAS2, OAS3, PARP14, PLSCR1, POMP, PSMA4, PSMB9, PSME2, RPL6, SAMD9L, SERPING1, STAT1, SUB1, TAP2, TNFSF10, USP18, VAMP5, VMO1

Column: ppat.1008408.s005.xlsx-pDCs-hgnc_names
Genes (56): BST2, BZW1, CD38, CLEC2D, CSTB, CXCL10, CXCL11, CXCL9, DYNLT1, EEF2, EIF2AK2, EPSTI1, HAPLN3, HLA-A, HLA-B, HLA-C, HLA-DPB1, IFI27, IFI35, IFI44, IFI44L, IFI6, IFIH1, IFIT2, IFIT3, IFITM1, IRF7, ISG15, ISG20, LAP3, LGMN, LY6E, LYZ, MIF, MT-CYB, MX1, NT5C3A, OAS1, OAS2, OAS3, PARP14, PLSCR1, POMP, PSMA4, PSMB9, PSME2, RPL6, SAMD9L, SERPING1, STAT1, SUB1, TAP2, TNFSF10, USP18, VAMP5, VMO1

Column: ppat.1008408.s007.xlsx-p-values_RPMI_control-gene_a
Caption: average 1.62-fold increase gain additional potential cell-cell interactions upon stimulation with Candida (Fig 1C, **S3 Table**)  Potential cell type-specific receptor-ligand interactions per condition (Candida stimulation and RPMI control).P-values for all tested receptor-ligand interactions for the RPMI control (first tab) and Candida stimulated PBMCs (second tab). An explanation of this CellPhoneDB output file can be found at https://www.cellphonedb.org/documentation.(XLSX)  Click here for additional data file
Genes (308): ACKR2, ADGRG5, ADGRL1, ADGRV1, ADORA1, ADORA2A, ADORA2B, ADRB2, ALOX5, ANXA1, APP, AXL, BMP2, BMP7, BMP8B, BTLA, C3, C5, C5AR1, CADM1, CADM3, CCL1, CCL19, CCL2, CCL22, CCL24, CCL25, CCN6, CCR1, CCR10, CCR2, CCR3, CCR4, CCR5, CCR6, CCR7, CCRL2, CD160, CD1D, CD2, CD200, CD226, CD27, CD28, CD40, CD40LG, CD44, CD46, CD47, CD48, CD52, CD55, CD6, CD70, CD72, CD74, CD80, CD96, CD99, CDH1, CEACAM1, CLEC2B, CMKLR1, COL10A1, COL11A2, COL13A1, COL15A1, COL16A1, COL17A1, COL18A1, COL19A1, COL1A1, COL20A1, COL24A1, COL27A1, COL4A2, COL4A3, COL4A4, COL4A6, COL5A1, COL5A2, COL5A3, COL6A1, COL6A2, COL6A3, COL7A1, COL8A1, COL8A2, COL9A2, COL9A3, COPA, CRLF2, CRTAM, CSF1, CSF1R, CSF2, CSF3, CSPG4, CTLA4, CX3CR1, CXADR, CXCL1, CXCL10, CXCL11, CXCL13, CXCL2, CXCL3, CXCL8, CXCR2, CXCR3, CXCR6, DLL1, DLL3, DLL4, DPP4, DSC1, DSC2, EDA, EFNA1, EFNA3, EFNA4, EFNA5, EFNB2, EPHA1, EPHA4, EPHB1, EPHB2, EPHB4, EPHB6, EPOR, ERBB3, ESAM, F11R, F2, FAM3C, FAS, FBN1, FCER2, FCGR2A, FFAR2, FGF18, FGF5, FGF7, FGFR1, FGFR4, FLT1, FLT3, FLT4, FN1, FPR2, FPR3, FZD6, FZD7, GAST, GDF11, GDF9, GH1, GHRHR, GP1BA, GPR37L1, GPR42, GRIN2A, GRIN2D, GRN, HGF, HLA-A, HLA-B, HLA-C, HLA-DPA1, HLA-DPB1, HLA-DQB2, HLA-DRB1, HLA-E, HLA-F, HLA-G, ICAM1, ICAM2, ICAM3, ICAM4, ICOSLG, IFNB1, IFNE, IFNG, IFNL1, IFNW1, IGF1, IGFL2, IL15, IL16, IL1B, IL6, INSL3, JAG1, JAM2, JAM3, KIR2DL3, KIT, KLRB1, L1CAM, LAIR1, LAMA3, LAMC1, LAMP1, LEP, LGALS9, LHB, LILRA4, LRP1, LRP6, LTA, LTBR, MADCAM1, MDK, MERTK, MET, MIF, MMP2, MST1, MSTN, NAMPT, NCR3, NECTIN1, NECTIN2, NGFR, NOTCH1, NOTCH2, NOTCH3, NOTCH4, NPPA, NRG1, NRG2, NRP1, NRP2, NTRK1, OMD, OXT, PDCD1, PDGFA, PDGFB, PDGFRA, PDGFRB, PF4, PLAUR, PLD2, PLXNB1, PLXNB2, PLXNC1, PODXL, POMC, PPBP, PRL, PROS1, PTGIR, PTPRC, PVR, RLN1, RLN2, SAA1, SCGB3A1, SCT, SELL, SELP, SEMA3E, SEMA4A, SEMA5A, SEMA7A, SIRPA, SPN, SPP1, TBXA2R, TFRC, TG, TGFB1, TGFB3, THBS1, TIGIT, TNC, TNF, TNFRSF10A, TNFRSF10B, TNFRSF10C, TNFRSF11B, TNFRSF13B, TNFRSF13C, TNFRSF17, TNFRSF1A, TNFRSF1B, TNFRSF8, TNFSF10, TNFSF11, TNFSF12, TNFSF13, TNFSF14, TNFSF15, TNFSF4, TNFSF9, TSLP, TYRO3, VCAM1, VEGFA, VSTM1, VWF, WNT3, WNT5A, WNT7A, WNT7B, XCL1, XCR1

Column: ppat.1008408.s007.xlsx-p-values_RPMI_control-gene_b
Genes (293): ACKR3, ACKR4, ADGRE5, ADGRG3, ADGRG5, ADGRV1, ADRB2, AIMP1, ALCAM, ALOX5AP, ANTXR1, APP, AREG, ARF1, ASGR1, AXL, BAG6, BMP2, BMP4, BMP6, BMP7, BST2, C3AR1, C5AR1, C5AR2, CADM1, CADM3, CADM4, CAMP, CCL13, CCL17, CCL19, CCL2, CCL20, CCL26, CCL27, CCL28, CCL7, CCL8, CCN3, CCR10, CCR2, CCR3, CCR4, CCR8, CCR9, CD200R1, CD209, CD22, CD226, CD244, CD274, CD34, CD40LG, CD44, CD47, CD58, CD70, CD80, CD86, CD96, CELSR2, CELSR3, CKLF, CLEC2D, CLEC4M, COLEC12, COPA, CR2, CSF1, CSF1R, CSF2, CSF3, CSF3R, CX3CL1, CXCL16, CXCL5, CXCL6, CXCL9, CXCR2, CXCR3, CXCR5, DAG1, DLL3, DLL4, DPP4, DSG2, EDA2R, EDAR, EFNA3, EFNA4, EFNA5, EFNB1, EFNB2, ENTPD1, EPHA1, EPHA4, EPHB1, EPHB2, EPHB4, ERBB3, ERFE, ESAM, FAM3C, FAS, FASLG, FGF23, FGF5, FGF7, FGF9, FGFR1, FGFR4, FLT1, FLT3LG, FLT4, FPR1, FPR2, FPR3, FZD1, FZD2, FZD3, FZD5, GAL, GAS6, GDF11, GDF7, GHRL, GPHA2, GPI, GPRC5B, GRIN2C, GRN, HAVCR2, HBEGF, HEBP1, HGF, HLA-E, HRH1, ICOS, IGF1R, IGFLR1, IL10, IL11, IL13, IL15, IL15RA, IL16, IL17A, IL17F, IL1A, IL1B, IL1RN, IL2, IL21, IL24, IL4, IL6, IL7, IL9, INHBA, INHBB, INSL3, ITGAL, JAG1, JAG2, JAM3, KIR2DL1, KIR2DL3, KIR3DL1, KIR3DL2, KITLG, KL, KLRC1, KLRC2, KLRF1, KLRG1, KLRK1, L1CAM, LCK, LDLR, LEPR, LGR4, LHCGR, LILRB1, LILRB2, LILRB4, LRP1, LSR, LTB, LTBR, MARCO, MC1R, MET, MICA, MICB, MIF, MRC2, MS4A4A, MST1R, MSTN, NAMPT, NCAM1, NCR3LG1, NECTIN1, NECTIN2, NECTIN3, NECTIN4, NETO2, NOTCH1, NOTCH2, NOTCH3, NOTCH4, NPR1, NPR2, NPR3, NRG1, OGN, OSM, OXTR, P2RY6, PDCD1LG2, PDGFC, PDGFD, PDGFRA, PDGFRB, PGF, PILRA, PLAUR, PLXNB3, PLXND1, PRL, PRLR, PSAP, PTGER4, PTPRK, PTPRR, PTPRS, RARRES2, RIPK1, RPS19, RXFP1, SCGB3A1, SELL, SELPLG, SEMA3A, SEMA3C, SEMA3F, SEMA4C, SEMA4D, SEMA4G, SEMA7A, SIGLEC1, SIGLEC10, SIRPA, SIRPG, SLAMF1, SLC1A5, SLC7A1, SMO, SORL1, SORT1, SPN, TGFBR3, TIGIT, TNF, TNFRSF10D, TNFRSF11A, TNFRSF12A, TNFRSF14, TNFRSF17, TNFRSF1A, TNFRSF1B, TNFRSF25, TNFRSF4, TNFRSF9, TNFSF10, TNFSF11, TNFSF13, TNFSF13B, TNFSF8, TNFSF9, TYRO3, ULBP1, ULBP2, VEGFA, VEGFB, VIPR1, VSIR, VSTM1, WNT3, WNT5A, XCL1, XCL2

Column: ppat.1008408.s007.xlsx-p-values_Candida_stimulation-gene_a
Genes (287): ACKR1, ACKR2, ACVR2A, ADGRG5, ADGRL1, ADORA2A, ADORA2B, ADRB2, ALOX5, ANXA1, APP, AXL, BMP7, BMP8B, BTLA, C3, C5, C5AR1, CADM1, CCL1, CCL19, CCL2, CCL22, CCL24, CCL25, CCL7, CCL8, CCR1, CCR10, CCR2, CCR4, CCR5, CCR6, CCR7, CCRL2, CD160, CD1D, CD2, CD200, CD226, CD27, CD28, CD40, CD40LG, CD44, CD46, CD47, CD48, CD52, CD55, CD6, CD70, CD72, CD74, CD80, CD96, CD99, CDH1, CEACAM1, CLEC2B, CMKLR1, COL10A1, COL11A2, COL13A1, COL15A1, COL16A1, COL17A1, COL18A1, COL19A1, COL1A1, COL20A1, COL24A1, COL27A1, COL4A2, COL4A3, COL4A4, COL4A6, COL5A1, COL5A2, COL5A3, COL6A1, COL6A2, COL6A3, COL7A1, COL8A1, COL8A2, COL9A2, COL9A3, COPA, CRLF2, CRTAM, CSF1, CSF1R, CSF2, CSF3, CSPG4, CTLA4, CXADR, CXCL1, CXCL10, CXCL11, CXCL13, CXCL2, CXCL3, CXCL5, CXCL8, CXCR2, CXCR3, CXCR6, DLL1, DPP4, DSC2, EDA, EFNA1, EFNA3, EFNA4, EFNA5, EFNB2, EPHA1, EPHA4, EPHB1, EPHB2, EPHB6, EPOR, ERBB3, ESAM, F11R, FAM3C, FAS, FBN1, FCER2, FCGR2A, FFAR2, FGF17, FGF18, FGF7, FGFR1, FGFR2, FGFR4, FLT1, FLT3, FLT4, FN1, FPR3, FZD6, GDF11, GDF9, GP1BA, GRIN2D, GRN, HGF, HLA-A, HLA-B, HLA-C, HLA-DPA1, HLA-DPB1, HLA-DRB1, HLA-E, HLA-F, HLA-G, IAPP, ICAM1, ICAM2, ICAM3, ICAM4, ICOSLG, IFNB1, IFNE, IFNG, IFNL1, IFNW1, IGF1, IL13, IL15, IL16, IL1B, IL6, INHBE, INSL3, JAG1, JAM2, JAM3, KIR2DL3, KIT, KLRB1, L1CAM, LAIR1, LAMA3, LAMC1, LAMP1, LGALS9, LILRA4, LRP1, LRP6, LTA, LTBR, MADCAM1, MDK, MERTK, MET, MIF, MSTN, NAMPT, NCR3, NECTIN1, NECTIN2, NGFR, NOTCH1, NOTCH2, NOTCH4, NPR3, NRG1, NRG2, NRP1, NRP2, NTRK1, OXT, PDCD1, PDGFA, PDGFB, PDGFRA, PDGFRB, PF4, PLAUR, PLD2, PLXNB1, PLXNB2, PLXNC1, PODXL, POMC, PPBP, PROS1, PTGER3, PTGIR, PTHLH, PTPRC, PVR, RLN1, RLN2, SAA1, SCGB3A1, SCT, SELL, SELP, SEMA3E, SEMA4A, SEMA5A, SEMA7A, SIRPA, SPN, SPP1, TFRC, TG, TGFB1, TGFB3, THBS1, TIGIT, TIMP1, TNC, TNF, TNFRSF10A, TNFRSF10B, TNFRSF10C, TNFRSF11B, TNFRSF13B, TNFRSF13C, TNFRSF17, TNFRSF1A, TNFRSF1B, TNFRSF8, TNFSF10, TNFSF11, TNFSF12, TNFSF14, TNFSF15, TNFSF18, TNFSF4, TNFSF9, TSLP, TYRO3, VCAM1, VEGFA, WNT2B, WNT5A, WNT7A, WNT7B, XCR1

Column: ppat.1008408.s007.xlsx-p-values_Candida_stimulation-gene_b
Genes (279): ACKR1, ACKR3, ACKR4, ACVR2B, ADGRE5, ADGRG5, ADRB2, AIMP1, ALCAM, ALK, ALOX5AP, APP, AREG, ARF1, ASGR1, AXL, BAG6, BMP2, BMP4, BMP6, BMP7, BST2, C3AR1, C5AR1, C5AR2, CADM1, CCL13, CCL17, CCL19, CCL2, CCL20, CCL27, CCL28, CCL7, CCL8, CCR10, CCR2, CCR4, CCR8, CCR9, CD200R1, CD209, CD22, CD226, CD244, CD274, CD34, CD40LG, CD44, CD47, CD58, CD70, CD80, CD83, CD86, CD96, CELSR2, CELSR3, CKLF, CLEC2D, COLEC12, COPA, CR2, CSF1, CSF1R, CSF2, CSF3, CSF3R, CXCL16, CXCL5, CXCL6, CXCL9, CXCR2, CXCR3, CXCR5, DAG1, DLL3, DLL4, DPP4, DSG2, EDA2R, EDAR, EFNA3, EFNA4, EFNA5, EFNB1, EFNB2, ENTPD1, EPHA1, EPHA4, EPHB1, EPHB2, ERBB3, ERFE, ESAM, FAM3C, FAS, FASLG, FGF23, FGF7, FGF9, FGFR1, FGFR2, FGFR4, FLT1, FLT3LG, FLT4, FPR1, FPR2, FPR3, FZD1, FZD2, FZD3, FZD4, FZD5, GAL, GAS6, GDF11, GDF7, GHRL, GPI, GPRC5B, GRIN2C, GRN, HAVCR2, HBEGF, HEBP1, HGF, HLA-E, HRH1, ICOS, IDE, IGF1R, IL10, IL11, IL13, IL15, IL15RA, IL16, IL17A, IL17F, IL18, IL1A, IL1B, IL1RN, IL2, IL21, IL24, IL4, IL6, IL7, IL9, INHBA, INHBB, INHBE, INSL3, ITGAL, JAG1, JAG2, JAM3, KIR2DL1, KIR2DL3, KIR3DL1, KIR3DL2, KITLG, KL, KLRC1, KLRC2, KLRF1, KLRG1, KLRK1, L1CAM, LCK, LDLR, LGR4, LILRB1, LILRB2, LILRB4, LRP1, LSR, LTB, LTBR, MARCO, MC1R, MET, MICA, MICB, MIF, MRC2, MS4A4A, MSTN, NAMPT, NCAM1, NCR3LG1, NECTIN1, NECTIN2, NECTIN3, NECTIN4, NETO2, NOTCH1, NOTCH2, NOTCH4, NRG1, OGN, OSTN, OXTR, P2RY6, PDCD1LG2, PDGFC, PDGFD, PDGFRA, PDGFRB, PGF, PILRA, PLAUR, PLXNB3, PLXND1, PTGER4, PTH2R, PTPRK, PTPRR, PTPRS, RARRES2, RIPK1, ROR1, ROR2, RPS19, RXFP1, SCGB3A1, SELL, SELPLG, SEMA3A, SEMA3C, SEMA3F, SEMA4C, SEMA4D, SEMA4G, SEMA7A, SIGLEC1, SIGLEC10, SIRPA, SIRPG, SLAMF1, SLC1A5, SLC7A1, SORL1, SORT1, SPN, TGFBR3, TIGIT, TMEM219, TNF, TNFRSF10D, TNFRSF11A, TNFRSF12A, TNFRSF14, TNFRSF17, TNFRSF18, TNFRSF1A, TNFRSF1B, TNFRSF25, TNFRSF4, TNFRSF9, TNFSF10, TNFSF11, TNFSF13B, TNFSF8, TNFSF9, TYRO3, ULBP1, ULBP2, VEGFA, VEGFB, VIPR1, VSIR, WNT5A, XCL1, XCL2, XPR1

Column: ppat.1008408.s008.xls-unstimulated_eQTLs-ProbeName
Caption: eQTLs were found in 72 Candida-stimulated and 75 RPMI control samples, respectively (Fig 2A, **S4 Table**)  Expression quantitative trait loci analysis upon Candida stimulation in bulk RNA-seq data.eQTLs in bulk RNA-seq data in the Candida-stimulated (stimulated_eQTLS) or RPMI control (unstimulated_eQTLs) condition. eQTLs for which the effect size before and after Candida stimulation changes (response_QTLs_GWAS_annotated). The p-value (PValue), name (SNPName) and chromosome position (SNPChr, SNPChrPos) of the effect SNP, affected gene (ProbeName), alleles to test (SNPType), allele to compare to (AlleleAssessed), Z-score (OverallZScore), gene name (HGNCName), effect size with standard error (Beta.SE), false discovery rate (FDR) and p-value in GWAS on candidemia susceptibility (gwas.pval).(XLS)  Click here for additional data file
Genes (1048): ABCB9, ABCC3, ABCC6, ABCG2, ABHD10, ABHD11, ABHD17C, ABLIM2, ABO, ABTB3, ACOT1, ACOT4, ACSM1, ACTA2, ADAM29, ADAMTS6, ADARB2, ADAT1, ADCY9, ADGRF3, ADGRG5, ADH5, ADK, ADORA2B, ADRB1, ADTRP, AFAP1, AFG2B, AGA, AGAP6, AGTRAP, AHI1, AIF1L, AIFM2, AKAP3, AKIP1, ALDH16A1, ALDH1B1, ALDH7A1, ALDH8A1, ALG1L2, ALKBH5, AMH, ANAPC13, ANAPC4, ANGEL2, ANKDD1A, ANKK1, ANKLE2, ANKRD36B, ANKRD55, ANO5, ANPEP, AP1S3, AP3B2, AP3S2, APOBEC3B, ARFGEF2, ARHGAP11A, ARHGAP33, ARHGEF10, ARHGEF17, ARHGEF19, ARHGEF35, ARL16, ARL4C, ARL6, ARPIN, ARRDC4, AS3MT, ASL, ASPDH, ATG10, ATG4B, ATP13A4, ATP1B2, ATP23, ATP6V0E2, ATP6V1E1, ATP6V1E2, ATP9A, AVEN, B3GALNT1, B3GALNT2, B4GALNT3, B4GALT4, BACC1, BACE2, BAIAP2, BAMBI, BCAS1, BDH2, BEGAIN, BFSP2, BLTP3A, BOK, BORCS7, BRAT1, BRD7, BRME1, BTBD10, BTBD17, BTN3A2, BTNL3, BTNL9, C10orf88, C14orf132, C19orf53, C1QA, C1QL3, C1QTNF4, C1QTNF6, C1orf105, C1orf115, C1orf174, C20orf204, C20orf96, C2CD2, C2CD4D, C4BPB, C4orf33, CALML6, CARD9, CARMIL1, CASKIN2, CASP7, CAST, CAT, CBL, CBLN3, CBR3, CCDC122, CCDC152, CCDC167, CCDC24, CCDC32, CCDC57, CCDC82, CCDC85A, CCN2, CCR6, CCSAP, CCT3, CCT8, CCZ1, CCZ1B, CD109, CD200R1L, CD9, CDC16, CDC42EP1, CDC7, CDH13, CDH4, CDK5R1, CDO1, CDRT15, CEACAM21, CEACAM4, CENPK, CENPM, CENPP, CENPQ, CENPU, CEP104, CEP152, CEP192, CERS3, CES1, CFAP276, CFAP410, CFAP95, CFL2, CHAF1A, CHCHD2, CHGB, CHI3L1, CHI3L2, CHMP6, CHMP7, CHN1, CHODL, CHPT1, CHRFAM7A, CHST13, CHURC1, CIAO3, CIPC, CISD1, CLCN1, CLEC12A, CLEC18A, CLEC4E, CLEC4G, CLHC1, CMTM8, CNGA1, CNOT11, CNOT9, COA1, COG5, COL18A1, COL23A1, COL26A1, COL5A3, COL6A2, COLEC11, COLGALT2, COPB1, COPG2, COPZ2, COQ5, COQ7, CORIN, CORO1B, CPA5, CPLANE2, CPNE7, CPSF1, CRIM1, CRIPT, CRISPLD2, CRYGN, CRYZ, CTH, CTSW, CTU1, CUBN, CYP4F12, CYYR1, DACT3, DAP, DCLK2, DCPS, DCT, DCTN5, DDO, DDT, DDTL, DDX11, DDX31, DEAF1, DHRS4L2, DHRS7, DHTKD1, DHX32, DISP2, DIXDC1, DKK3, DLG5, DNAAF1, DNAAF11, DNAH6, DNAH8, DNAI2, DNAI3, DNAJC15, DNM1L, DOCK3, DOCK7, DOK6, DOP1A, DPYSL4, DR1, DRAXIN, DRC8, DRICH1, DSG2, DSP, DSTN, DTNBP1, DTX2, DUS3L, DUSP18, DYNC1I1, DZIP3, EBF4, EBPL, ECHDC3, EDARADD, EDN3, EEF1A2, EEF1AKMT2, EEF1AKMT3, EFEMP2, EFHB, EHD3, EIF2A, EIF2B2, EIF3C, ELOVL7, ENC1, ENDOG, ENDOU, ENTPD7, ENTR1, EPDR1, EPM2A, EPS8L1, EPS8L2, ERAP1, ERAP2, ERBB3, ERFE, ERI1, ERMP1, ERN1, EVPL, EXOSC6, F10, F5, FAAH, FAAP20, FAAP24, FAHD1, FAM135A, FAM167A, FAM174B, FAM221B, FAM241A, FAM3B, FAM3D, FAN1, FANK1, FARP2, FAT2, FBLL1, FBLN5, FCRL3, FDFT1, FEZ2, FFAR4, FGFR1, FGFR2, FIGNL1, FKBP9, FLRT1, FLT4, FMN1, FMOD, FN3KRP, FOXO6, FOXQ1, FOXRED1, FOXRED2, FPR1, FSIP1, FTCDNL1, FTSJ3, FZD6, GAB4, GALC, GALNT2, GAS1, GATB, GATM, GBP3, GCK, GCNT2, GIMAP5, GIMAP6, GINM1, GJA3, GJB5, GK3, GLDC, GLIPR1L2, GLIS3, GLMP, GLRX5, GM2A, GNA11, GNG8, GNLY, GNMT, GNPDA2, GOLGA8N, GOLGA8R, GPR137B, GPR25, GPR27, GPR85, GPRIN1, GPX7, GRAMD1C, GRHPR, GRIK4, GRK4, GRK5, GRM2, GRPEL2, GSDMB, GSTM3, GSTM4, GSTM5, GTF2H2, GYPE, H2BC5, H3-3A, H3-5, HADHB, HBG2, HDGFL3, HDHD3, HEATR3, HIVEP3, HLA-DQA2, HLA-DQB1, HLA-DRB1, HM13, HMBS, HORMAD1, HOXA1, HOXB2, HOXB3, HOXB4, HPGD, HSD17B12, HSD17B14, HSD17B3, HTR6, IFI27L1, IFIT5, IGFBP2, IGHMBP2, IL17RB, IL23R, IL33R, ILF3, IMMP2L, IMMT, IMPG2, INF2, INO80E, INTS1, IQCN, IQSEC3, IRF6, ISCA2, ITPA, JAKMIP2, JPT2, KANK1, KANSL2, KCNJ10, KCNJ11, KCNJ2, KCNK17, KCNMA1, KCNN4, KCTD11, KIF16B, KIF26A, KIFBP, KIR2DS4, KLRC1, KLRC2, KLRC3, KLRG1, KNOP1, KNSTRN, KRT1, KRT23, KRT5, KRT72, KRT73, KRT74, KRTCAP3, L3HYPDH, LAMC1, LAMP5, LBX2, LCA5L, LCLAT1, LDLRAP1, LEFTY1, LGALS2, LGALS9, LGALS9B, LGSN, LIAT1, LIG3, LIMA1, LIPA, LIPC, LIPT1, LMAN2, LMF1, LNP1, LONRF2, LPAR2, LPAR3, LRGUK, LRMDA, LRP12, LRRC37A, LRRC4B, LRRC61, LRRC8B, LRRCC1, LRRIQ3, LSG1, LSM6, LSM7, LSP1, LXN, LY75, LYAR, LYNX1, LYPD2, LYPD6B, LYRM4, LYZ, LZTS1, MAFF, MAG, MAN2B2, MANEA, MAP6D1, MARCHF10, MASTL, MCHR1, MCM3, MCM8, MDGA1, MEAF6, MED19, MED28, MED31, METTL27, METTL8, MFSD6, MGMT, MGST3, MKRN1, MMP24OS, MORN3, MORN4, MOV10L1, MPP2, MPPE1, MPPED2, MPZL2, MRC2, MRE11, MRPL10, MRPL20, MRPL21, MRPL39, MRPL42, MRPL48, MRPS7, MS4A14, MSH3, MT1F, MT3, MTARC2, MTHFR, MTNAP1, MTSS1, MUC20, MUC4, MYBL2, MYCBPAP, MYH11, MYO16, MYO5B, MYOM2, MYRF, MYT1L, MZT2A, NAAA, NAPRT, NBPF3, NCAPG2, NDN, NDUFA10, NECTIN3, NEGR1, NEIL3, NEK11, NEK3, NELFCD, NFE2L3, NFXL1, NINL, NIPAL1, NIPAL4, NKX6-3, NLRP2, NLRP4, NMRK1, NMT1, NOS2, NPAT, NPIPA1, NPIPA5, NPIPB2, NR2F6, NRDC, NRIP3, NRP1, NSA2, NSG1, NSUN2, NT5C3B, NT5DC3, NTAQ1, NTPCR, NUDT12, NUDT2, NUP85, NUTM2A, NUTM2D, NYNRIN, OCLN, OGFOD3, OIP5, OLFM1, OLFM4, OR10G2, OR2W3, ORC5, ORMDL3, OXLD1, P4HA2, PACSIN2, PAK4, PALD1, PAPSS2, PAQR6, PAQR8, PARD6G, PARP8, PARVA, PASK, PAX6, PAX8, PCMTD1, PDCD1, PDE8B, PDE9A, PDZK1IP1, PEAK3, PEX11A, PEX11G, PEX12, PEX6, PF4V1, PGAP6, PGF, PHACTR4, PHETA2, PI16, PICK1, PIGBOS1, PIGP, PIGZ, PIK3R3, PILRB, PINLYP, PITRM1, PKD1L1, PLA2G4B, PLA2G4C, PLA2G6, PLAA, PLAAT3, PLBD1, PLCL1, PLEC, PLEKHG5, PLGLB2, PLGRKT, PLPBP, PLPP7, PM20D1, PNMA8A, PNPLA7, PNRC2, POC5, POFUT3, POLI, POMZP3, PPDPF, PPFIA4, PPFIBP2, PPHLN1, PPIE, PPIL1, PPIL3, PPP1R17, PPP1R3G, PPP2R2D, PPP5C, PPWD1, PRKAR1B, PRKD1, PRKG2, PRLR, PRMT6, PROSER2, PROZ, PRPF6, PRR29, PRR4, PRSS16, PRSS21, PRSS22, PRSS35, PRUNE2, PRXL2A, PSD4, PSMB11, PSMG1, PSPH, PTGDR, PTK7, PTPRB, PTTG1, PUS10, PXDN, PYGB, PZP, QDPR, QNG1, QRSL1, RAB23, RAB24, RAB40C, RAB6B, RAD51C, RAD54B, RALGPS1, RAPGEF3, RAPGEF6, RBM11, RBM6, RBMS2, RBPMS, RCBTB1, RCVRN, RDH13, REELD1, REEP4, RFPL2, RFPL4A, RFT1, RGMA, RGPD8, RGS5, RHD, RHNO1, RHOD, RHOT1, RMI2, RMND1, RNASE3, RNASEH2C, RNASET2, RNF112, RNF182, RNF220, RPH3A, RPH3AL, RPL39L, RPRM, RPS14, RPS23, RPS26, RPS9, RRN3, RSPO4, RWDD2B, RWDD4, S100A13, S100B, SAMD10, SAPCD2, SARS2, SAYSD1, SCCPDH, SCD5, SCGB3A1, SCGB3A2, SCN8A, SCRN2, SDK2, SEPTIN2, SERF1A, SERF1B, SERINC2, SERPINB6, SERPINF2, SETD9, SFXN4, SGF29, SGSM1, SH3PXD2B, SH3YL1, SHISA4, SHLD1, SHMT1, SHPK, SIDT2, SIGLEC11, SIGLEC12, SIGLEC16, SIRAL2, SIRPB2, SLC12A1, SLC12A7, SLC13A4, SLC17A3, SLC22A16, SLC22A31, SLC22A5, SLC24A4, SLC25A29, SLC25A41, SLC2A14, SLC35D1, SLC35E2B, SLC35F3, SLC41A3, SLC44A5, SLC47A1, SLC4A7, SLC5A11, SLC5A3, SLC60A2, SLC68A1, SLC7A9, SLC8A1, SLC9A3, SLFN12, SLFN5, SLITRK5, SMAD5, SMAD6, SMDT1, SMG5, SMIM19, SMTNL1, SMUG1, SNAP29, SNRNP25, SNRPD2, SNX16, SNX2, SNX32, SNX8, SORCS3, SP140, SPATA18, SPATA32, SPATC1, SPDYC, SPDYE2B, SPDYE5, SPRYD4, SPSB2, SPTBN1, SPTBN5, SRD5A3, SRGAP2C, ST6GALNAC1, ST6GALNAC6, ST7L, STAP2, STARD3NL, STBD1, STEAP3, STEAP4, STIL, STMP1, STPG3, STX2, STX8, STXBP3, SUMF1, SUMF2, SUPT3H, SYCP2L, SYDE2, SYMPK, SYNGR1, SYNM, SYNPO2, SYT1, TACSTD2, TAF1C, TAFA1, TAGLN, TAMM41, TANGO2, TAP2, TAPBPL, TAS2R60, TBCD, TBKBP1, TCF19, TDG, TDRD12, TDRD9, TEF, TENM4, TFB1M, TFIP11, TFPT, TG, TGFBR3, THAP5, THEMIS2, THG1L, THNSL2, TM2D1, TM4SF1, TMBIM4, TMC2, TMC4, TMEM120A, TMEM165, TMEM176A, TMEM176B, TMEM184A, TMEM198, TMEM230, TMEM273, TMEM38B, TMEM53, TMEM80, TMEM9, TMEM98, TMPRSS13, TMPRSS3, TMTC1, TMTC4, TNNT1, TOGARAM2, TOMM7, TONSL, TP53TG5, TP73, TPGS2, TPK1, TPM1, TPRA1, TPSB2, TPSD1, TRAP1, TRAPPC4, TREML4, TRIB3, TRIM24, TRIM32, TRIM4, TRIM47, TRIM58, TRIM66, TRIOBP, TRIT1, TRPC3, TRPC6, TSGA10, TSKS, TSNAX, TSPAN31, TSPAN33, TTC24, TTC28, TTC34, TTC39B, TTLL9, TUBB6, TUSC1, TYW2, UBE2E3, UBXN2A, UFSP1, UGDH, UNC5B, UPB1, UPK3B, UQCC1, USP22, USP6, VIM, VIT, VMO1, VPS53, VXN, WASHC2A, WDR18, WDR25, WDR81, WDR97, WDSUB1, WEE1, WFDC3, WFIKKN1, WRAP73, WWC1, XBP1, XCL1, XCL2, XKR9, XRCC2, XRRA1, YBX2, YIPF5, YWHAQ, ZBTB40, ZFAND2A, ZFP28, ZFP30, ZFP57, ZG16B, ZNF100, ZNF132, ZNF135, ZNF205, ZNF208, ZNF215, ZNF256, ZNF257, ZNF266, ZNF302, ZNF320, ZNF322, ZNF365, ZNF391, ZNF415, ZNF470, ZNF496, ZNF501, ZNF502, ZNF519, ZNF547, ZNF561, ZNF584, ZNF718, ZNF772, ZNF79, ZNHIT6, ZP3, ZSWIM5, ZYX
